Paper: PMC8016859
Source: Rummagene, which extracts columns of genes from supplementary tables. Genes are given as human symbols even where the study used another organism, and not in the table's order.

Column: 41392_2021_464_MOESM4_ESM.xlsx-MTA2_orf_cor-Gene
Caption: BDH1 was negatively correlated with MTA2 and CD133 (Supplementary Figs. S4A, S4B and Table **S3**)  Table S3
Genes (83): ABR ADAMTSL3 AGAP1 ANKRD44 ANO4 ARHGEF18 ARSG ATRNL1 BCAS3 BDH1 BMP7 BRIP1 CAMTA1 CDH12 CDH13 CDH4 CEP72 CHD5 CIBAR1 CMIP CNTNAP2 COL23A1 COL5A1 DLG2 DOCK1 DOK5 DSCAM DYNC2I1 EPHA6 EVL EXD3 FAM120B FMN2 GREB1 GRHL2 GRK5 HHLA1 INSM1 JARID2 KCNIP3 KCNK2 LAMC1 LMF1 LSM6 MAMDC2 MAP3K8 MAST4 MBP MBTPS1 MED13 MMP17 MUC12 MUC4 NCOR2 NRCAM NRP1 NUCB2 OSBPL2 PAM PDE4D PDE9A PHACTR3 PKIA PRDM9 PRKAR1B PROP1 RBFOX3 RPH3AL SACK1B SERINC2 SH3GL3 SNTG2 SRGAP3 TBC1D16 TBC1D32 TEX14 TMEM242 TMPRSS3 TNIK TNS1 XRCC4 ZDHHC11 ZDHHC20
